Source: Rummagene, which extracts columns of genes from supplementary tables. Genes are given as human symbols even where the study used another organism, and not in the table's order.

Genes (1434): CIAO1, LBH, CREG1, SIX1, MYCN, DLX1, RYBP, PTK7, ZKSCAN5, IRF7, SPDEF, PBX2, L3MBTL2, TEAD4, ETV4, HOXB4, ZMYND8, NFE2, ZNF81, NRL, SP6, ASB9, HMGN5, DMRTA1, RBFOX2, TWIST1, KLF4, PHOX2A, TLX3, ZSCAN22, FOXN3, ARID3A, NFATC3, DEAF1, ILF3, DNTTIP1, IL31RA, POU3F4, MECP2, PAX6, GAS7, SHANK3, MYCL, NFAT5, MYBBP1A, SNCAIP, ENO1, EAF1, FOXR1, ZNF197, ANKEF1, ESR1, SOX14, GTF2F1, TRIM16, DNMT1, CHD4, ZSCAN25, SPZ1, TAF1L, CAND2, EGR3, MED26, E2F4, HTATSF1, PIAS3, TLX2, TRIM22, FOXN1, UBE2V1, SATB1, HOXB5, ZNF92, PHTF1, HOXA2, NKX2-3, FOXP1, MYF6, HTT, HMG20B, CDX4, ZNF217, SOX11, CDX1, LBX2, TCF7L1, TONSL, SMARCD2, RERE, PLAGL2, FOXQ1, HCFC2, RHOXF1, SNAI3, LRCH4, ZNF207, LHX6, FOS, NKX2-2, HOXA13, TCF15, AEBP2, EGR4, TARDBP, FOXI1, ID4, ZNF148, TP53, CASKIN1, GLI3, LMO1, MEN1, ZNF75D, NKX3-1, REXO1, GTF3C3, DLX3, IKZF3, NOCT, EID1, STAT5B, NKX3-2, ZNF24, GABPA, AIRE, ZFX, MNT, TBXT, GABPB2, NFATC2, PPARA, TRRAP, SATB2, ZNF560, CLPB, POU5F1, NFKBIB, ZFP42, RAI14, IRF3, HESX1, ALX3, HOXC8, FEM1B, LITAF, HEY1, NR1H3, HMX2, BRF2, PITX1, NFE2L2, DDX5, RNF6, MEF2B, HMGA1, ZNF140, TFEB, BRF1, VSX1, NOTCH3, ABRA, PITX3, RAX, LHX1, ZFPM2, E2F2, ING2, TBX21, TRIM25, KAT2A, TCEA1, FEV, OVOL2, ATF7IP, VAX2, TMF1, TAF7, NR1H2, MED23, HTATIP2, ASB15, ASB4, BDP1, APEX1, AATF, ZSCAN31, ANKLE2, MED12, TGS1, ANKRD30A, POLR2J2, PBX3, APOL6, NFATC1, GTF3C4, SRY, GRHL2, ZNF23, CDY2A, ZNF394, ZRANB2, TP53BP1, MIB2, HOXC10, TBX3, CAPN15, ASAP1, DMRT3, ZNF157, BRCA1, DNAJB6, MED6, ECD, MEIS3, SIRT1, BATF, TDP2, MBD2, NCOA3, SCRT1, RORC, RPL7L1, RUVBL1, SKP1, FOXN4, SLC26A3, KDM5B, KLF12, TFDP1, AEBP1, TAF5L, ZNF445, EZH2, FOXL1, ZBTB7B, ZNF232, JAZF1, EHF, UTF1, NR2F6, FOXF1, HOXB13, ASCL3, POU2F3, ISL2, MAFK, ZNF593, ARID1A, ILF2, CEBPB, ATRX, RUNX1, TLE1, HOXA7, GTF2I, EAF2, SREBF1, TULP1, PCGF2, SSX2, DLX4, NR2E1, SF1, MED7, ANKFY1, KHDRBS1, RORB, PAX4, MYNN, SMAD7, HOXA10, SS18L1, POU2F2, CBFA2T2, ZBTB35, RBPJ, BCL10, SUFU, MZF1, NOTCH4, POU1F1, ZNF268, NR2C2, ZFP36L2, EPAS1, ZNF202, TNNI3K, LMCD1, CERS6, LZTR1, SIX6, YWHAH, CUX1, TEF, MEOX2, MLX, SSBP2, STAT2, CCNT2, ELOA2, USF2, HDAC1, VAV1, ELF5, CELF3, TAF8, DMRTC2, PHB1, ZNHIT3, MLLT10, TFB1M, FABP4, OLIG2, TBX10, PTGES2, TEAD3, TAF1A, HOXA1, TAF7L, MXD3, LDB1, NSD1, OTX2, HDAC7, SAP30BP, SRA1, GSX1, INVS, ZNF93, NR4A1, PPP1R27, HOXD12, TRIM28, KEAP1, NR2C1, NFIL3, CREB1, RUNX1T1, VGLL1, TRIP11, BMI1, IRX2, PIAS4, CREBZF, ERG, GLIS3, MED15, MAP3K10, ZSCAN4, LSR, PBX1, ZNF37A, BCORL1, PPP1R12B, ASB3, MEIS1, TCF21, ZDHHC13, ZNF143, ABL1, GTF2H4, IRF8, ZNF136, PRDM10, PCBD1, EDF1, TBX2, ATF7, NRIP2, IRF2BP2, NCOR2, MTF1, SERTAD3, TTF1, FOXA2, ZNF3, MSRB2, PAX7, FEM1C, ELOA, KLF6, IFI16, TRPC5, UBN1, FOXD1, TADA2A, CASP8AP2, MITF, THRA, ERCC8, ASB12, TAF1B, ZNF132, FOXG1, MYCBP, TRPV6, MESP2, FOXP3, ID3, ACAP3, YY1, ANKRD36, VAX1, FOXH1, HELZ2, NAB1, ID1, RSF1, GTF2IRD1, BARX1, CCNE1, SLC30A9, ONECUT1, CRTC1, CRY1, LHX2, DEK, HOXB2, SERTAD2, TAF10, GMEB2, ANKRD2, ZSCAN21, MED24, ZSCAN26, GSC2, TP63, TAF3, HIVEP2, EOMES, GATA2, EBF1, NKRF, ZNF154, EP300, POU3F1, HOMEZ, MUC1, TP73, BACH2, NEUROD1, PLAG1, ANKIB1, SSBP3, MED17, PRDM4, SIX5, SUPT16H, HOXA11, HOXA6, HSFX1, TFB2M, FLI1, BACH1, TCFL5, KLF3, COPS2, IKZF2, PPARGC1B, HSF2, MAF, KLF16, ASH1L, ZNF219, SND1, SIN3B, MAML1, NFKBIE, FUBP1, KIDINS220, SCML2, TCF20, NPAS4, CCNT1, FOXC2, TFAP2C, RCOR1, PA2G4, RLF, ARID4A, IRX6, HIPK1, CDY1, MPL, ZKSCAN7, MLLT1, CIC, ETV3, WT1, ELL3, TBX6, SNAPC4, MGA, NFIX, ZNF174, TCF4, KDM4A, AFF3, SMARCA4, DDX20, CBX2, OTX1, MIXL1, KLF5, KANK2, ETV1, SQSTM1, SUPT3H, DTX1, ZFP91, PHF5A, SMARCC2, ASH2L, REXO4, NFE2L1, NAA15, HOXB7, PITX2, ABTB3, VEZF1, FOXO1, HNF1B, DBP, ZIC2, NFATC4, CREB3L1, ASCL2, GTF3C1, FOXD4, ELF3, TCEA3, HOXD10, HOXC5, ZNF500, HOXD4, POU2AF1, RFC1, HOXC13, POLR2I, CDKN2D, NFE2L3, DUX3, ZNF384, KLF13, NANOG, CBFA2T3, YBX1, HSF4, BCL11A, MED30, POU4F3, CDY1B, PRDM2, ZNF35, NACA, TAF4, FOXN2, SIM2, HOXD3, E2F5, MYOCD, TFEC, SOX1, PLAGL1, SKIL, TAF1C, REL, NPAS2, KAT2B, DR1, HIF3A, BHLHA15, PQBP1, BRCA2, ZSCAN10, FOXO3, UBA3, ABT1, HAND1, ZEB1, BTG1, CDK7, CERS3, ZNF382, RBM39, RBBP7, TARBP1, LHX3, PATZ1, GLI2, IRF2, KAT6B, NRIP1, CITED1, PKNOX1, HNF1A, XBP1, UBTF, TLE5, ZEB2, GTF2A1, KLF10, HOXA3, TBR1, ZSCAN9, DDIT3, HOXC12, MBD1, ZNF277, CTBP1, ANKHD1, NAT8, ATF4, MAGED1, TAF1, HOXC9, CARF, ELF1, ID2, ZFPM1, MED16, E2F6, ANKRD1, MYBL2, SERTAD1, LMX1A, KAT5, TLE2, UBA52, FOXK2, ZNF423, TAF13, FHL5, ZNF71, HES7, SNAPC2, ZNF236, ATF1, ERF, RFX2, HCFC1, SAP30, PTTG1, ZNF180, RUNX3, SOX7, SIX2, GATA4, BMAL2, IRX3, NFYA, ZNF256, ELF2, NR1I3, CBL, CAMK4, SRCAP, BATF3, AGAP3, DUX4, IRF2BP1, HDAC5, E4F1, MMS19, MYT1L, HIC1, ZNF18, NCOA2, HDAC10, POLR3D, CEBPE, KANK1, STK16, SUPT4H1, EMX2, HOXD9, TAF2, TSC22D1, ELK1, TGFB1I1, NR4A3, POLR3K, TIAL1, ANKRD10, ASB8, FEM1A, TGIF2LX, ZKSCAN1, RFX5, ELK4, TGIF2, RCAN1, CBX4, BARHL2, HTR5A, SPIB, NOSTRIN, PLRG1, TBX4, PPARD, SEC14L2, SOX30, ZBTB18, HOXB9, ZIC1, ASB2, ZKSCAN8, MED4, PRRX2, SCMH1, ASCL1, NEO1, IRF4, BHLHE40, ESX1, NR4A2, FOXP2, NEUROD2, TCEAL1, ZNF165, SMAD6, MYBL1, ZBTB7A, CTNNB1, SCML1, CBFB, ZSCAN5A, NHLH1, ETV7, SRSF2, ZNF213, HOXB1, ZFP36, GTF2H3, LDB2, TCEA2, ASB5, ETS1, TRERF1, CSRNP1, POLR3E, MYOD1, GCM2, PPARGC1A, RING1, RNF25, FOXJ2, NR1D2, PPARG, UGP2, ZNF397, RBAK, SSX1, CPAP, NCOA1, TRIM32, NPAS1, PDX1, NR2F2, ZKSCAN3, SMAD4, ELOB, FOSL2, RARA, SIAH2, SP4, SOX13, SOX9, ONECUT2, TCF19, PIAS2, HNF4A, ZNF133, TSHZ3, THRB, HIPK2, LHX8, SMARCE1, SIX3, CITED2, ZNF80, FOXK1, YAF2, MAZ, TRIP4, NR0B1, ZNF444, POU3F3, BGLAP, NRF1, MEF2A, CDKN2A, CASK, TFE3, ZNF675, FOXC1, MED1, RIPK3, MEOX1, NEUROG3, UBB, CAND1, ZBTB32, NFKB1, MPHOSPH8, BAZ1B, HES1, TBPL1, SRF, DNM2, ATOH1, DMAP1, ZNF253, FOXL2, PBX4, OVOL1, ANKRD6, PTGER3, BRD2, YEATS4, ADNP, POLD3, ZSCAN2, BAZ2A, CD80, GRHL1, SIX4, TBX15, ALX4, FBXW7, RELB, GTF2B, TOB1, MSX1, NR1I2, ZNF211, RELA, PIAS1, SP1, HES6, MSL3, NR2F1, MYF5, MSC, ZNF227, MXI1, SMAD3, NR2E3, PURA, SUPT6H, TSG101, HIF1A, ZSCAN32, HOXD1, ARID1B, SOX2, PMF1, IRX1, FOXF2, NOTCH1, NR1D1, HDAC2, ZNF85, KLF7, BCL6B, MTPN, ZBTB38, NR3C1, CIITA, MYT1, CDKN2B, PIR, CNOT2, NFYC, TRIM33, TBX18, MNX1, SOX3, SMARCD3, ATF2, PBXIP1, ARID2, CDX2, CTCF, GTF3A, OLIG1, KLF9, ABTB1, FOXD2, L3MBTL4, MED13, RRN3, SPIC, MAFA, ZNF69, GTF2E1, POU6F2, HDAC6, ALYREF, DMRTA2, MTF2, TRPV2, LMO4, AFF4, RFX1, PGR, DACH1, ANKRD22, TFCP2L1, GTF2E2, JUND, PROP1, RBM14, TSC22D3, NFXL1, TBX5, HDAC3, NFX1, COPS5, TCF3, HIRA, ZFP37, NUP62, EN1, POU4F2, RB1, PROX1, BCL3, RORA, AHCTF1, ARX, GATA1, TFDP2, IKZF1, HEY2, MTA2, CREBBP, NKX2-1, GBX1, ASB10, SLF1, ZNF135, ZBTB25, YBX3, ZNF292, PAX8, GTF2A2, ZNF354A, IRX5, GTF3C2, GCDH, ETS2, BTF3, HMGB2, CLIP2, ZNF142, CHD8, VGLL2, RARB, CUX2, TEAD2, EPC1, BARD1, TRPC3, HOXB8, OTP, NME2, BHLHE41, AHR, DUX1, LCOR, PAX9, ECSIT, BCOR, HMG20A, JUN, POU6F1, LZTS1, RXRB, FOXE3, ESRRB, NAB2, SOX6, SMARCC1, HDAC4, MECOM, SOX21, HDAC11, RFXAP, EHMT2, NR1H4, TCF7, PREB, PPP1R16B, AFF1, TULP4, MXD4, CREB3, PSMC5, ZBTB17, RNF112, NFKBIL1, E2F7, ZKSCAN4, UBP1, SOX10, TAF6L, FUS, GLIS2, ZNF345, SLC2A4RG, SHPRH, HHEX, PSMD9, OSTF1, DYRK1B, KMT2A, MAX, SPEN, TAF11, CEBPD, RARG, RNF14, JARID2, ASCC1, SOX18, HOXC11, VPS72, MSX2, LMX1B, MTERF1, SNW1, DLX5, TFAM, DMRT1, HSF1, SMAD9, RBPJL, SMAD5, TBX1, HOXB3, PGRMC2, FOXE1, FOXM1, RREB1, ARNT2, SMAD1, PHF12, CALR, TRIB3, ZNF443, GTF2H1, ATF5, NFIC, SOX15, BRD8, FOXO4, CNOT7, MRTFB, CEBPA, FOXD4L1, ASB11, STAT5A, DRAP1, FOSL1, HAND2, ATP6V0A1, CERS4, CDKN2C, EYA2, SNAPC5, TAF9B, HOXB6, ZNF155, KAT7, VENTX, LHX4, NFYB, MED21, CERS2, PAX5, ZBTB16, NRBF2, HOXA4, NEUROG1, CREB5, NCOA6, ZNF483, HLTF, TSC22D4, UHRF1, GPN1, SP140, POU2F1, SMARCD1, ESRRG, TRIM29, SOX12, HIVEP3, TRIP13, MLXIPL, ETV5, TBX22, RNF2, STAT1, STAT6, TGIF2LY, SOX4, ARHGAP35, SIM1, NR6A1, MDM2, ANKRA2, NOTCH2, HEYL, PCGF6, IKZF4, ATF6, PHF1, HBP1, ZNF45, SOX8, EED, ZNF282, CYLD, BPNT1, CXXC1, STAT3, MED14, ELL, ZNF41, INSM2, SP7, ZNF83, HOXA9, ZNF141, ESR2, MED27, TCERG1, TRPC4, BARHL1, SREBF2, NKX1-1, PAX3, CNBP, GFI1B, ARID5A, SAP18, GSC, RIPK4, IRF6, PFDN1, TAF4B, RUVBL2, CITED4, BNC1, ACTN2, IKBKB, GATA6, SALL1, RXRA, USF1, ZBTB48, KLF15, ZFP36L1, TSHZ1, GPANK1, ANKRD26, DMTF1, ZNF33A, PSMC3, ATM, NCOR1, ATF3, RFXANK, MYOG, HOXA5, DLX2, BCLAF1, MAML3, FANK1, PHB2, ZSCAN16, ZHX1, CARM1, NFIA, MEF2C, HOXC6, CRX, DMRTB1, SLC4A10, RCOR2, ISL1, ZNF263, HDAC8, TSFM, PRRX1, E2F3, ZNF134, CEBPG, CCNH, SMAD2, DCC, TRIM24, TFCP2, HOXC4, TAX1BP3, HNRNPD, RAD54L2, TAF15, SIRT2, NFKB2, TUB, IGHMBP2, FOXA1, ELK3, PTMA, ERCC6, CNOT8, GTF2F2, GLI1, PAWR, E2F1, NR3C2, LBX1, ZNF398, ATN1, SP2, KLF2, ASB6, IRX4, ZNF226, SP3, HIPK3, RFX3, HSBP1, SMARCA5, SCAND1, ZNF215, EMX1, MRTFA, LRRFIP1, FOXP4, HOXD13, BLZF1, HNF4G, MEIS2, SHOX, HUWE1, PHOX2B, TFAP2A, CREB3L4, PFDN5, TWIST2, MAML2, GATA3, RPL7, DMRT2, UBE2K, BHLHE22, TAF5, NFKBIZ, NKX6-1, SUPT5H, ZNF350, HLF, SOX5, TFAP2D, SSBP4, REST, FOXB1, ARNT, EGR1, PDLIM1, ZNF33B, EN2, ING1, KCNIP3, HSFY1, GTF3C5, MTA1, NFIB, TEAD1, PML, TLE4, DMBX1, HOXD8, ZNF169, DDX54, PAX2, KMT2C, ZNF281, CAVIN1, SUV39H2, FOXJ1, CREBL2, BARX2, CERS5, KLF11, IRF9, ETV6, RNF4, ZNF91, SOX17, VDR, LHX9, HSFY2, GFI1, NR5A1, TFAP4, STAT4, BPTF, HDAC9, HMX1, SMYD1, GTF2H2, ZNF287, ESRRA, JUNB, EGR2, ELL2, ELF4, KCNH8, SNF8, ZNF175, ATF6B, POU4F1, SALL2, ZHX3, HIVEP1, NFRKB, AIP, TAF6, EVX1, MYEF2, TLX1, VSX2, BRDT, TBX20, FOXJ3, BCL6, PRDM16, TCF7L2, TCF12, PAX1, NMI, SIN3A, TFAP2B, IRF5, JDP2, MAFG, ANKRD7, NR0B2, KLF1, ZHX2, DLX6, PRDM1, ELOC, MYB, BTG2, NCOA4, AR, ZNF138, SPI1, TADA3, ST18, BTAF1, ZFHX3, ZNF189, PURB, ZNF367, GMEB1, THRAP3, NPM1, NKX6-2, MYC, HCLS1, TBP, CDYL, SMARCA1, YAP1, RUNX2, LHX5, EHMT1, CHURC1, C1D, DNMT3L, CLOCK, SMARCA2, IRF1, DAXX, LEF1, NKX2-5, POU3F2, SHOX2, FOXA3, BZW1, TTF2, ASB1, LCORL, HOXD11, FOXD3, ANKRD49, HR, JMY, ARID5B, PSMD10, CTBP2, GBX2, ZNF19, FOSB, POLR1H, GATA5, HMGN1, NKX2-8, MLLT6, MAFF, PUS1, ZNF496, TBX19, MYO3A, ZNF274, BMAL1, FUBP3, GCM1, TMEM121B, PCDHB8, TRPS1, TDG, PTF1A, ZNF70, TAF12, NR5A2, ZNF396
Column: 41467_2019_9295_MOESM3_ESM.xls-Sheet1-Unnamed_0
Caption: in lung cancer, we individually transfected H23 cells, a lung cancer cell line harboring KrasG**1**  Supplementary Data 1

Genes (494): IGFBP1, ID3, EGR1, FAT4, PTPRN2, PDGFC, TNFRSF19, DDIT4L, ELOVL3, NABP1, KIF5A, NFKBIA, NR2F1, SLC23A2, NIPAL4, TCIM, EDARADD, CACNA1D, DUSP9, ADGRG1, RSPO3, BMP4, CCR7, FSTL4, MMP9, RASD1, CST1, LAD1, IFITM3, CCDC33, CFD, IGF2, TMEM156, F13B, SPX, IL15, SERPINA1, COL12A1, ZSCAN18, EDN2, ATOH8, SSC5D, SUSD2, SERPINF1, ASGR1, DUSP10, TGFBI, RASAL1, KLHDC8A, SYT12, IGFBP3, PFKFB4, VDR, SNAP25, LRRC32, MMP10, MB, EPAS1, PDZK1IP1, EPCAM, TMEM74, SELENBP1, HILPDA, RBP4, GCNT1, CFB, ENTPD2, IFITM1, NR4A3, AKAP12, SCN3A, CXCL5, TF, LTB, SAA2, ITIH5, CCL20, MAP2, COL20A1, PTHLH, OCA2, ZNF503, WNT5B, CPB2, KREMEN2, NR4A2, TNS1, SYTL1, GABRE, CABP1, SLC2A14, KCNF1, C4BPA, CDA, NKD1, SEMA3E, FSTL5, SUSD4, MMP2, DHRS2, LONRF2, C6orf141, BCO1, ITIH2, KLK10, SH2D5, RBM20, KLRG2, SQOR, TERT, BDNF, GJB2, RTN4RL1, TNFAIP2, CLEC4E, MUC5B, DNAH5, EMX1, PDLIM5, SRPX2, SERPINA6, DTX1, COL18A1, SOX8, NOX1, CXCL1, HPX, CYP11A1, LFNG, MAFK, MAP3K8, LDLRAD4, VCAN, KCNJ2, VEGFC, SLC17A3, NTRK3, ADH6, SELENOP, BCL2A1, F5, NRIP3, MCF2L, KCNJ6, CACNA1H, PLA1A, PRRX2, RARRES1, TGFB2, SOCS3, IFITM2, CFI, PMEPA1, SFRP4, IGFN1, DLX1, LAMC2, ARMH4, ZDHHC22, KIF12, TREX2, DLL1, SAMD4A, DOC2B, MT1X, MCTP1, DKK1, SLC16A3, ELANE, FBN2, CASTOR1, SPDEF, POU1F1, DNM3, PRTN3, STAT4, GOLT1A, KRT81, FJX1, CA12, COXFA4L3, MMP15, IER5L, ARID5B, ARX, ARL4C, MEGF11, SEMA3A, SERPINF2, CHL1, TSPAN1, GALNT6, PPFIA4, FGB, SOX21, ASGR2, DUSP1, SCNN1B, IER3, GNG11, NGEF, FHL2, HS3ST6, MYOM1, CFAP300, YPEL4, CYP24A1, CDH16, DAW1, RGCC, CEMIP, CP, ADRA1B, PRR5L, ASB4, C3, CYTIP, RAET1G, IGFBP4, CRLF1, KCNN4, HSD11B2, SLC29A4, DPP4, PITPNM3, SPHK1, SLC19A3, TBXAS1, LHX9, SMOC1, TLR5, PADI1, GBP2, PTGER2, DSCAML1, CLEC2B, STMN3, BTBD16, SCG2, CXCL8, SNCG, HR, TGM2, TNS4, CCN1, RFTN1, CPS1, ASS1, THRB, VLDLR, BMF, SAMD13, CRYAB, RNF112, SBK2, LACTB2, KIRREL2, CYP2E1, BEX2, CNTNAP3, CCN5, STRA6, SLC26A9, ICAM1, AZU1, IL1B, SYNPO2, TM4SF4, RASSF4, GPC4, KRT80, RELB, PPP1R16B, GAL3ST1, CCDC74B, ELMO1, RASD2, COL7A1, RORC, PTGS2, BCL6, CCL5, TEX19, TNNT2, FAM110B, CDC50A, ZC3H12A, TNFSF15, HAP1, OLR1, HEY1, KLRC2, SP6, SOX2, NUPR1, PFKFB3, GPR20, KRT15, NNMT, TMSB15A, SP5, TRIM67, COL1A1, SLCO1B3, BHLHE40, RCOR2, WNT7B, HOXB13, CA9, LCN2, MCAM, CHST2, GASK1B, SLC2A12, CCM2L, KLRC3, ALDOC, CLDN2, MMP7, SDR16C5, APOE, PRODH, PLA2G4A, MUC2, PI3, IGFBP5, JUNB, KIF17, APBB1IP, SCEL, LIAT1, BARX1, ID4, CRABP2, KCNJ16, TCN1, KRT85, H4C8, MGAT5B, ID1, ETFRF1, COX6B2, FBXO15, EVX1, LY6D, FOXC1, WNT4, PDGFB, CPN1, DUSP16, ODAD1, HSCB, CCN2, KIRREL1, CRISPLD1, GADD45B, ANGPTL4, TRIM31, APOD, S100P, ANKRD1, KYNU, SH3BP2, CX3CL1, C1QTNF1, OLFM2, CFH, SOWAHB, FGFR3, CYGB, BICC1, PLXND1, SCNN1A, VAV3, SYTL5, PXDN, RGMA, TIAM1, DDIT4, GPR132, XKRX, MMP1, HLA-DMB, GLRX, CTTNBP2, LGI3, RARB, SHANK1, EFNA1, TBX6, PRSS23, NXPH3, CNKSR2, NRP2, WNT6, DIO2, RASSF5, SCUBE2, STX1A, UBD, ACOX2, BMP7, NRXN2, NR4A1, CEBPB, ADAMTSL4, CTH, TFPI2, SERPINB8, SKIDA1, ADH1C, EREG, NKX2-8, CHST1, FIBCD1, RBFOX3, NPHS1, EYA2, ID2, ATF3, HHIPL2, SPTSSA, OVOL2, SHISA3, SLC7A2, SLC6A17, GRB7, NOG, PGM5, CRIP3, NFKB2, TMEM184A, FMNL1, RBM24, EXOC3L4, AHSG, AOX1, NES, NPTX1, ITGA10, SPON2, EDN1, LCN15, AQP3, INSL4, KCNQ2, USP53, SH2B2, SYNDIG1, FAM131B, AGTR1, F2, ZIC2, FGF19, PKD1L2, SLC52A3, NEFL, SLC22A31, CTHRC1, ELFN1, CXCL3, CCDC198, HSPA2, LIF, ICAM5, SAA1, CA8, NAV2, TMPRSS6, SUCNR1, HLA-DMA, RUMY2, BNC2, COL3A1, DNAJC12, ANKRD34B, FILIP1, TNFAIP6, PADI3, HPCAL4, SLCO4A1, ADAMTS10, SLC51B, CEACAM6, SLC1A7, PADI2, ADAMTS15, EFNA3, SNAI1, KRT83, CST2, CHGB, TENM4, STC1
Column: 41467_2019_9295_MOESM10_ESM.xls-Sheet1-Unnamed_0
Caption: Data 7 and 530 genes were downregulated (<0.5-fold change, p < 0.05, Supplementary Data **8**)  Supplementary Data 8

Genes (299): ADAMTS16, FRK, TSPAN8, FBLN2, ODC1, REG4, ROR1, MYOF, S1PR3, MGST3, FLVCR1, ITGA6, TRIML2, GCNT4, AQP11, F2RL2, MEGF9, CYP2S1, ABHD4, ANPEP, SLC10A4, AP1S3, HACD2, SLC7A8, RBM47, MYO1A, EML5, MRO, ST6GALNAC1, RRAS2, RELL1, CYBRD1, LEAP2, SLC35D1, WT1, HTR1D, EFR3B, TMEM135, HABP2, LGALS4, PABIR2, POU6F1, VSIG10, SCD, LIFR, TM4SF1, LRRC1, LAMA1, PLCE1, CPPED1, SLC44A1, DENND11, CBR1, MTSS1, PALM2AKAP2, GCLC, DOCK8, PATJ, TFCP2L1, GPR135, DLL4, KIF13B, MICU1, TSPO2, ADGRA1, SPTB, B4GALNT2, GSTA2, GSTA1, PODXL, GATA4, COL5A2, RFFL, OCLN, PPM1H, WDR44, KDM7A, CREB3L3, USP13, MYBL2, DUOX2, PICALM, PLAT, RNASE1, SLC43A2, TMEM97, VTN, BCAR3, SLC44A2, ABHD15, TIMP3, SLC9A7, PHOSPHO1, UNC13B, ARL4D, PPM1K, PRKCI, C7, PLEKHD1, BTG2, PCYT2, IL17RC, P2RY2, LRFN1, HUNK, RASSF6, SHROOM1, NFKBIZ, GDPD1, MB21D2, MGAT3, TMPRSS2, SLCO2B1, GATM, SIPA1L3, REEP1, EZR, MOSPD1, RAB10, GCKR, DGKG, OSGIN1, DENND2B, DES, PHETA1, DOCK11, CYP4F2, NID1, MDGA1, CYP4F3, NT5E, NTRK1, LBH, P2RX1, PTAFR, FNDC4, TNFRSF21, OASL, IDH1, PAQR9, FZD4, OSBPL3, CACNA1S, PTPN9, KDM6B, ZNF704, ZNF362, ABAT, TM4SF5, NDRG4, TMEM86B, PARD6B, DEPTOR, PELI2, TMCC3, CYP4F12, MSMB, IL17RE, TAC3, SPARC, STX12, SEMA6C, CYP3A5, HMGCS2, TRIM55, GALNT16, FAM151A, SERPINE2, TNIK, TYRO3, CDH2, TM2D2, PCSK5, NECAB2, B4GALT5, ALDH2, ARHGAP17, SMPDL3A, SLC34A2, RBP1, SLC20A1, HMGCR, SLC13A2, AKR1B15, WSB2, UNC5CL, AHNAK, IFI6, RETREG1, PKP2, TDO2, MIA2, ANXA13, TPM4, BMP2K, MOB3B, ANO1, DPYSL3, GSDME, CIDEC, FBXW10B, GPRC5B, ZMYND15, HTR1F, DRC8, ADAM9, AVPR1A, F10, FAM20A, SOX17, VSIG1, BTNL8, CYP26A1, ABCB6, SEMA3F, ARHGAP42, ABCA7, TMEM158, RAB31, FBXO33, CYSTM1, CNTFR, SLC4A11, GSN, DLG5, CREB3L1, CCDC80, MARVELD2, SNX25, ALDH9A1, PCYT1A, FZD5, PLEKHB1, TMC5, CDH17, BASP1, GFI1, ZDHHC14, LIMK2, PRSS35, PKDCC, NHERF4, PRSS12, CEACAM1, FRAS1, S100A10, WNT3, H1-2, EMP2, SOX9, SLC40A1, TGFBR1, FBXW10, DUSP4, ABCA1, CALB2, BICDL1, WWC3, SAMD8, FNBP1, ITLN2, TNFRSF11A, SORT1, PLXNC1, SPTBN1, LRP4, FUT8, AKR1C1, PNMA1, PLS1, NPNT, ATG4A, HDC, VEGFA, ARRDC3, CD36, KLF4, ANXA3, PHLPP2, HEG1, F3, RP2, SSH2, SH3BP5, GFOD1, SORD, HMGCS1, BIN2, EEIG1, NIPAL1, RAB17, OXTR, NID2, CASK, KCNK5, KCNE2, DNAJB5, CCNYL1, SLC1A1
Column: 41467_2019_9295_MOESM9_ESM.xls-Sheet1-Unnamed_0
Caption: found that 302 genes were significantly upregulated (>2-fold change, p < 0.05, Supplementary Data **7**)  Supplementary Data 7

Genes (5): DLX4, GATA4, EOMES, ABTB3, CDYL
Column: 41467_2019_9295_MOESM5_ESM.xls-Sheet1-list_of_genes_down-regulated_in_lung_cancer_and_whose_knockdown_promote_H23_cell_growth
Caption: To systematically investigate the potential role of TFs in lung cancer, we individually transfected H2**3**  Supplementary Data 3

Paper: PMC6458308
